Source: Rummagene, which extracts columns of genes from supplementary tables. Genes are given as human symbols even where the study used another organism, and not in the table's order.

Genes (12): ADAMDEC1, AKR1B10, ATP1A2, CD38, CMBL, CXCL13, FCGBP, LRRC17, LYPD6B, NEXMIF, PDK4, ZHX3
Column: CAM4-9-1242.nxml--mRNA
Caption: To explore whether DEGs are related to OS, **3**  Univariate and Multivariate analysis associated with overall survival in patients with high‐grade serous ovarian cancerβ (Cox)CD38FCGBPPDK4CXCL13ATP1A2AKR1B10LYPD6BADAMDEC1LRRC17CMBLZHX3KIAA2022

Paper: PMC6997076
